Gene lists read by software from the paper's tables and supplementary files (Rummagene). Names were converted to human gene symbols, whatever the organism studied; row order is not kept.

Genes (893): AASS, ABCA10, ABCA6, ABCA8, ABCA9, ABCC4, ABHD5, ABI2, ABL1, ABL2, ACADVL, ACO1, ACSS3, ACTN1, ADAM12, ADAM22, ADAM9, ADAMTS10, ADAMTS12, ADAMTS2, ADAMTS9, ADCY3, ADD3, ADGRA2, ADGRD1, AEBP1, AFAP1, AFF3, AFF4, AHDC1, AHI1, AHNAK, AKAP1, AKAP12, ALDH1A2, ALDH7A1, ALS2, AMOTL1, ANGPT1, ANKH, ANKRD10, ANKRD26, ANO10, ANO6, ANTXR1, ANTXR2, ANXA1, ANXA2, ANXA5, AOPEP, APBB2, APOD, APOL1, APOLD1, APP, APPL2, ARCN1, ARF4, ARFGAP1, ARFGAP3, ARHGAP10, ARHGAP29, ARHGAP31, ARHGAP32, ARHGAP42, ARHGAP6, ARHGEF10, ARHGEF12, ARHGEF17, ARHGEF40, ARMC9, ARNT2, ARRB1, ASAP1, ASAP2, ASPH, ASPN, ATP10A, ATP10D, ATP13A3, ATP1A2, ATP1B3, ATP8B1, ATP9A, AUTS2, AVIL, AXL, BACE2, BAZ2B, BBS9, BCL6, BDH2, BGN, BICC1, BICD1, BMP1, BMP5, BMPR1A, BMPR2, BNC2, BOC, C1R, C1RL, C1S, C2CD2, C7, CACNA1C, CACNA2D1, CACNB4, CADPS2, CALCOCO2, CALD1, CALU, CAMK1D, CAMSAP2, CAVIN1, CCDC102B, CCDC57, CCDC7, CCDC80, CCN1, CCN2, CCN4, CCNL2, CDC42BPA, CDC42BPB, CDH11, CDK14, CDKL1, CEBPD, CECR2, CEMIP, CENPP, CEP112, CEP126, CEP162, CEP290, CFAP44, CFH, CFI, CGNL1, CHD9, CHIC2, CHN1, CHST15, CHSY1, CHSY3, CLDN11, CLIC4, CLMP, CLSTN2, CMKLR1, CMTM8, CNN3, CNOT12, CNTLN, COBLL1, COG3, COG7, COL11A1, COL12A1, COL13A1, COL16A1, COL18A1, COL1A1, COL1A2, COL27A1, COL4A1, COL4A2, COL4A5, COL5A1, COL5A2, COL5A3, COL6A1, COL6A2, COL6A3, COL7A1, COL8A1, COLEC12, COPA, COPB1, COPG1, CP, CPD, CPEB2, CPED1, CPLANE1, CPQ, CRACD, CREB3L2, CREM, CRISPLD2, CRMP1, CRYBG3, CSAD, CTBP2, CTDSP2, CTHRC1, CTIF, CTNNA1, CTNNAL1, CTNNB1, CTNND1, CTTN, CXCL12, CYBRD1, CYP1B1, CYP7B1, CYTH3, DAAM2, DAB2IP, DCAF6, DCBLD2, DCN, DDAH1, DDR2, DENND2A, DENND2B, DENND5A, DGKH, DHRS3, DLC1, DLD, DLG5, DLGAP4, DNAH14, DNAJC10, DNM1, DNMBP, DOCK1, DOCK5, DOCK6, DPY19L3, DPYSL3, DRAM1, DSE, DST, DTWD1, DUSP1, DYNC1H1, DYNC2H1, DYNC2I1, DZIP1, DZIP1L, EBF1, ECE1, ECM2, EDNRA, EFHC1, EFNA5, EFNB2, EGFR, EGR1, ELL2, ELN, EMILIN1, EMP1, ENG, ENOSF1, EPAS1, EPB41L2, EPHA3, EPS8, ERC1, ERCC1, ERRFI1, ESYT2, EVC, EVC2, EVI5, EXT1, F2R, F3, FAM114A1, FAM20A, FAM20C, FAP, FARP1, FBLIM1, FBLN1, FBLN2, FBLN5, FBN1, FBXL13, FBXL7, FER, FERMT2, FGD6, FGFR1, FHL1, FHL2, FILIP1L, FKBP10, FLNA, FLRT2, FLVCR2, FMNL2, FN1, FNDC3B, FOCAD, FOS, FOSB, FOSL2, FOXO3, FOXP1, FOXP2, FRMD6, FSTL1, GABBR1, GALNT10, GAS7, GBE1, GBP1, GFPT1, GFPT2, GGT5, GHR, GK5, GLCE, GLI3, GLIS3, GLRX, GMDS, GNG12, GOLGA2, GOLGA3, GOLGB1, GOLM1, GPC6, GPR173, GRAMD2B, GRB10, GREB1, GRK5, GSE1, GSN, GUCY1A1, GXYLT2, HDAC7, HDGFL3, HDLBP, HECW1, HEPH, HIPK3, HS6ST1, HSP90B1, HSPG2, IFI44, IFI44L, IFT140, IFT81, IGFBP2, IGFBP4, IGFBP5, IGFBP7, IL1R1, IL4R, INTS6, INTU, IQSEC1, IRAG1, ISLR, ITGA1, ITGA10, ITGA11, ITGA5, ITGA8, ITGAV, ITGB1, ITGB5, ITGBL1, ITIH5, ITSN1, JAG1, JAK2, JAM3, JCAD, JMJD1C, JUN, JUNB, KALRN, KANK2, KANSL1L, KAZN, KCNE4, KCNIP1, KCNK2, KCNQ3, KCNT2, KCTD9, KDM5B, KHDRBS3, KIAA1217, KIAA1671, KIAA1755, KIF13A, KIRREL1, KLF6, KLF9, KLHL29, KREMEN1, KSR1, LAMA1, LAMA2, LAMA4, LAMB1, LAMB2, LAMC1, LAMC3, LAPTM4A, LATS2, LDB2, LDLRAD3, LENG8, LHFPL2, LHFPL6, LIMA1, LIN7A, LMNA, LMO7, LONRF1, LOXL2, LPAR1, LPP, LRP1, LRP6, LRRK1, LTBP1, LTBP2, LTBP3, LUM, LYPLAL1, MAMDC2, MAML3, MAN1C1, MAP3K20, MAP4, MAP4K3, MAPK10, MBD5, MBOAT2, MCC, MCL1, MED13L, MFGE8, MGP, MICAL2, MICALL2, MICOS10, MID1, MIDEAS, MINDY4, MIPOL1, MMP19, MON2, MORF4L2, MPDZ, MPZL1, MRC2, MRTFA, MSRB3, MT2A, MTA3, MTHFD1L, MTMR2, MTSS1, MTUS1, MYL9, MYO10, MYO1B, MYO6, MYOF, NAA11, NAALADL2, NAP1L1, NAV1, NAV2, NBEA, NBEAL1, NBL1, NBPF14, NBPF15, NCKAP1, NCOA1, NCOA7, NCOR2, NEBL, NECTIN2, NEK6, NEO1, NEXN, NFE2L1, NFE2L2, NFIA, NFIC, NFKBIZ, NHS, NHSL2, NIBAN2, NID1, NID2, NINL, NIPAL2, NNMT, NOTCH2, NOX4, NPAS2, NPHP3, NR2F1, NR2F2, NR4A1, NR6A1, NRIP1, NRP1, NT5DC3, NTRK3, NUMB, NUMBL, NXN, OAF, ODF2L, OSBPL10, OSBPL5, OSBPL9, OSMR, P4HA1, P4HA3, P4HB, PALLD, PALM2AKAP2, PAM, PAPLN, PAPPA, PAPSS2, PARD3, PARD3B, PARP14, PARVA, PAWR, PBX1, PC, PCBP3, PCCA, PCED1A, PCNX4, PCOLCE, PCSK5, PDE1A, PDE3A, PDE5A, PDGFRA, PDGFRB, PDLIM1, PDLIM5, PDLIM7, PDXK, PDZRN3, PEAK1, PELI2, PER1, PER2, PHC2, PHLDA1, PHLDB1, PHLDB2, PID1, PIEZO2, PIK3CA, PKNOX2, PKP2, PLA2R1, PLAGL1, PLCB4, PLCE1, PLD1, PLEKHA4, PLEKHA5, PLEKHA6, PLEKHG1, PLEKHH2, PLOD2, PLS3, PLSCR1, PLSCR4, PLXDC2, PLXNA2, PMEPA1, PML, PMM2, PMP22, POLR2A, POMZP3, PPFIBP1, PPM1H, PPP1CB, PPP2CB, PPP2R3A, PRDM5, PRICKLE1, PRICKLE2, PRKAR1A, PRKCA, PRKD1, PRKD3, PRKN, PRPSAP1, PRR16, PRRX1, PSD3, PSMD1, PTEN, PTGDS, PTK2, PTK7, PTN, PTPDC1, PTPN12, PTPN13, PTPN14, PTPN21, PTPN9, PTPRA, PTPRE, PTPRG, PTPRM, PTPRS, PXDC1, PXDN, RAB1A, RAI14, RALGPS2, RANBP17, RANBP3L, RAPGEF4, RAPGEF5, RAPH1, RARB, RASAL2, RASGRF2, RASSF8, RBFOX2, RBMS1, RBMS2, RBMS3, RBPMS, RCL1, RCN1, REEP3, RFTN2, RHOBTB3, RHOJ, RIMKLB, RIN2, RIPOR3, RMDN2, RND3, RNF115, RNF150, RNF217, RNF220, ROBO1, ROR1, ROR2, RORA, RRAS2, RRBP1, RUFY3, RUNX1T1, RUSC2, S1PR3, SAMD4A, SAMD5, SASH1, SBF2, SCARB1, SCFD1, SCMH1, SDC2, SDK1, SEC23A, SEC24D, SEC31A, SEC61A1, SEC63, SELENOS, SEMA3C, SEMA5A, SEPTIN10, SEPTIN11, SERPINE1, SERPING1, SERPINH1, SESTD1, SETBP1, SF3A3, SF3B1, SFPQ, SFRP4, SFXN5, SGCD, SGIP1, SGPL1, SH3D19, SH3PXD2B, SH3RF1, SH3RF3, SHLD2, SIK2, SIL1, SKI, SKIL, SLC16A12, SLC1A1, SLC1A3, SLC20A1, SLC20A2, SLC22A23, SLC24A3, SLC25A37, SLC25A43, SLC2A3, SLC35D4, SLC38A2, SLC6A1, SLC7A11, SLC7A14, SLC9A1, SMAD5, SMG6, SNED1, SOBP, SORBS1, SOS2, SOX5, SPACA6, SPAG9, SPARC, SPARCL1, SPATA6, SPATS2L, SPIDR, SPRED1, SPRED2, SPRY4, SPSB1, SPTBN1, SQSTM1, SRGAP1, SRPX2, SRRM2, SRSF11, SRSF6, SSBP2, SSBP3, SSH1, STAT2, STAT3, STK24, STK3, STK38L, STRA6, STX5, STXBP4, STXBP5, SULF1, SULF2, SVEP1, SVIL, SYN3, SYNPO2, SYTL4, TACC1, TAGLN, TANC1, TBC1D16, TBC1D23, TBC1D32, TBC1D4, TBX15, TBX18, TCF4, TCF7L1, TCF7L2, TEAD1, TEAD3, TENM4, TENT5A, TFG, TFPI, TGFBR1, TGFBR2, TGFBR3, THBS1, THBS2, THSD4, THSD7B, TIMP1, TIMP2, TIMP3, TJP1, TLE1, TLN2, TMEM132C, TMEM263, TMEM39A, TMEM43, TMEM87B, TMTC1, TNFRSF10B, TNFRSF19, TNS1, TNS2, TNXB, TOM1L1, TOP1, TP53BP1, TPCN1, TPM1, TPM2, TPM4, TPST1, TRABD2B, TRAM2, TRIM22, TRIO, TRMT11, TRPC1, TSC22D1, TSC22D3, TSHZ3, TSPAN5, TSPAN9, TTC28, TTC3, TTLL3, TTLL5, TUBB6, TUSC3, TUT7, UACA, UBE2E2, UBE2Q2, UCK2, UGDH, UGGT2, UNC13B, UNC5B, URB1, USP53, UST, VAV2, VCAN, VCL, VGLL3, VIM, VMP1, WASF3, WBP1L, WDFY3, WDR27, WDR86, WIPI1, WLS, WSB1, WWC2, WWTR1, XAF1, XXYLT1, YAP1, YBX3, YES1, ZBTB16, ZBTB20, ZBTB46, ZCCHC24, ZEB1, ZFAND5, ZFHX3, ZFHX4, ZFPM2, ZFYVE9, ZHX3, ZIC1, ZIC4, ZMAT3, ZNF362, ZNF385D, ZNF420, ZNF423, ZNF516, ZNF618, ZRANB2, ZYX
Column: 401_2024_2694_MOESM13_ESM.xlsx-GSVA_gene_signatures-Biermann_J_et_al_2

Genes (1217): AAMDC, AASS, ABCA2, ABCA3, ABCA6, ABCA8, ABCC5, ABCD4, ABHD17B, ABHD6, ABTB2, ACAP3, ACER3, ACSS2, ACTN2, ACTN4, ACYP2, ADAMTS14, ADAMTS4, ADAMTSL3, ADCY5, ADD1, ADD3, ADGRB3, ADGRL3, ADIPOR2, ADSS2, AFDN, AFMID, AGAP1, AGBL1, AGBL3, AGO2, AGPAT4, AGTPBP1, AIF1L, AIG1, AK5, AKAP19, AKAP6, AKNAD1, ALAD, ALCAM, ALDH3A2, AMBRA1, AMD1, AMER2, AMPD3, ANK2, ANK3, ANKIB1, ANKRD18A, ANKRD23, ANKRD28, ANKRD36, ANKRD36B, ANKRD36C, ANKS1B, ANKUB1, ANLN, ANO4, ANXA4, AOPEP, AP1S2, AP3B2, APBA1, APBA2, APBB1, APBB2, APC2, APIP, APLP1, APP, APPBP2, ARAP2, ARFGEF3, ARHGAP1, ARHGAP21, ARHGAP22, ARHGAP23, ARHGAP24, ARHGAP39, ARHGAP5, ARHGEF10, ARHGEF2, ARHGEF37, ARPP21, ARRB1, ASPA, ASPHD1, ASRGL1, ASXL3, ATE1, ATF7, ATG13, ATG4C, ATL1, ATP10B, ATP11A, ATP1B1, ATP6V0A1, ATP8A1, ATP9A, ATXN2, AUTS2, AVEN, B3GAT1, BAALC, BACE1, BACE2, BACH2, BAZ2B, BBS2, BBS9, BBX, BCAR1, BCAS1, BCAS3, BCL2L1, BCL2L14, BCL6, BEST1, BIN1, BMERB1, BMP8A, BNIP3L, BOK, BRF1, BRSK1, BTBD3, BTD, BTRC, C10orf90, C12orf76, C1orf198, C21orf91, CA2, CACNA2D1, CADM1, CADM2, CADM4, CALM2, CAMK2D, CAMK2N1, CAMTA1, CAPN3, CAPS2, CARNS1, CARS1, CATSPERE, CATSPERG, CBFB, CBR1, CC2D2A, CCDC122, CCDC82, CCDC88A, CCNY, CCNYL1, CCP110, CD22, CD46, CD47, CD9, CDC14B, CDC42BPA, CDC42BPB, CDH1, CDH13, CDH19, CDH2, CDH20, CDH8, CDIN1, CDK18, CDK19, CDK5RAP2, CDK6, CDKL5, CECR2, CEP170, CEP70, CEP97, CERCAM, CERS4, CFTR, CHADL, CHD7, CHKA, CHRM5, CHST3, CILK1, CLASP2, CLASRP, CLCN4, CLDN11, CLDND1, CLIC4, CLIP2, CLIP4, CLMN, CLOCK, CLTA, CMTM4, CNDP1, CNKSR3, CNOT2, CNP, CNPY2, CNTN2, CNTNAP2, CNTNAP4, COBL, COL10A1, COL18A1, COL4A5, COLGALT2, COPA, COPG2, CORO1C, CORO2B, CPB2, CPEB1, CPEB2, CPEB3, CPEB4, CPLANE1, CPNE2, CPOX, CPPED1, CPQ, CRADD, CRB1, CREB5, CRYBG3, CRYL1, CSMD2, CSRP1, CTBP2, CTIF, CTNNA1, CTNNA2, CTNNA3, CTNND2, CTTN, CTTNBP2, CUEDC1, CXADR, CXXC5, CYBRD1, CYLD, CYP2U1, CYREN, DAAM2, DAPK2, DBNDD2, DCTN1, DCUN1D4, DDR1, DENND11, DENND2A, DENND5A, DENND5B, DEPTOR, DGKI, DHX32, DICER1, DIP2B, DIP2C, DIPK1A, DIPK2A, DIXDC1, DLC1, DLG1, DLG2, DMD, DMXL1, DNAH17, DNAJB2, DNAJC6, DNER, DNM1L, DNM3, DOCK1, DOCK10, DOCK3, DOCK4, DOCK5, DOCK9, DPF3, DPH6, DPP6, DPY19L1, DPYD, DPYSL2, DPYSL5, DSCAML1, DSEL, DST, DTNA, DUSP16, DYNC1I1, DYNC1I2, DYNC1LI2, ECPAS, EDIL3, EEIG1, EEPD1, EFHD1, EFNA1, EFR3B, EGLN3, ELAPOR2, ELAVL3, ELF2, ELL2, ELMO1, ELOVL1, ELOVL7, EMC10, EMC2, EMILIN2, EML1, EML2, ENAH, ENDOD1, ENO4, ENOSF1, ENOX1, ENOX2, ENPP2, ENPP6, EPB41L1, EPB41L2, EPB41L4A, EPHB2, EPM2A, EPN2, ERBB3, ERBB4, ERBIN, ERMN, ERMP1, ESRRG, EVA1C, EVI5, EVI5L, EXOC6B, EXOSC10, EXTL3, FA2H, FAIM2, FAM107B, FAM114A1, FAM124A, FAM13B, FAM13C, FAM169A, FAM171A1, FAM171B, FAM177A1, FAM193A, FAM193B, FAM219A, FAM222A, FAM228B, FANCC, FANCL, FAR1, FARP2, FAXDC2, FBN1, FBXL18, FBXL7, FBXO32, FBXO7, FCHO1, FDFT1, FERMT2, FEZ1, FGF1, FHIT, FIGN, FKTN, FLCN, FMNL2, FMO5, FN3K, FNIP1, FNIP2, FNTB, FOLH1, FOXJ3, FOXN2, FRMD4B, FRMD5, FRYL, FSCN1, FSD1L, FTCDNL1, FUT8, FUT9, GAB1, GAB2, GALNT13, GALNT15, GALNT7, GAREM1, GARNL3, GAS2, GATAD1, GATM, GBP2, GCA, GCNT1, GDAP1, GDPD1, GINM1, GIPC1, GIT1, GK5, GLCE, GLDN, GLIPR2, GLTP, GLUL, GNAI1, GNAO1, GNE, GNG7, GPC5, GPHN, GPM6B, GPR137C, GPR158, GPR37, GPRC5B, GPSM2, GPT2, GRB10, GREB1L, GRIA2, GRIA4, GRID1, GRID2, GRIK4, GRK4, GRM3, GSN, GTF2I, GTF2IRD1, GTF2IRD2, GXYLT2, HABP4, HAPLN2, HBS1L, HCFC2, HCN2, HDAC11, HDAC4, HDAC9, HECW2, HEG1, HEPACAM, HEPN1, HHATL, HHIP, HIBCH, HID1, HIP1, HIP1R, HIPK2, HLCS, HOOK3, HPN, HS3ST5, HSD17B4, HTRA1, HYCC1, HYDIN, IBTK, IFIT3, IFT88, IGF1R, IGSF11, IKZF2, IL1RAPL1, IL3RA, ILKAP, INF2, INPP1, INPP5A, INPP5F, INSR, INSYN2A, INVS, IPO13, IQCJ-SCHIP1, IQGAP1, IRAK2, ITCH, ITGA2, ITGB8, ITPKB, ITPRID2, IWS1, JADE3, JAKMIP2, JAKMIP3, JAM3, KANK1, KAT2B, KATNIP, KCND3, KCNH1, KCNH8, KCNJ10, KCNK1, KCNK10, KCNMB4, KCTD3, KCTD8, KDM6A, KEL, KIAA0232, KIAA0408, KIAA0586, KIAA1328, KIAA1755, KIAA1958, KIDINS220, KIF13A, KIF13B, KIF16B, KIF19, KIF1A, KIF1B, KIF21A, KIF3A, KIF5C, KIF6, KIRREL3, KIZ, KLF3, KLHDC1, KLHL2, KLHL24, KLHL28, KLHL3, KLHL32, KLHL4, KLK6, L3MBTL1, L3MBTL4, LACC1, LAMP2, LANCL1, LANCL2, LAP3, LARGE1, LARP6, LDB3, LDLRAD3, LGALS3BP, LGI3, LGR4, LGR5, LHPP, LIFR, LIMCH1, LPAR1, LPGAT1, LRIG1, LRP1B, LRP4, LRP6, LRRC1, LRRC63, LRRC7, LRRC8B, LRRC8D, LRRFIP2, LRRTM3, LSAMP, LSS, LTBP1, LTN1, LURAP1L, MAGI1, MAGI2, MAL, MAN2A1, MAN2A2, MAP1A, MAP4K4, MAP4K5, MAP6D1, MAP7, MAP7D1, MAPK8IP1, MAPKBP1, MAPRE2, MAPT, MAST3, MAT2A, MATN2, MAX, MBNL2, MBOAT2, MBP, MCF2L, MCF2L2, MDGA2, MEGF10, MEGF9, MEIS1, MEIS2, METTL25, MFAP3L, MGA, MGAT3, MICAL3, MICU3, MID1, MINDY2, MINK1, MIPEP, MKRN3, MLH3, MOB3B, MOBP, MOG, MON2, MOSPD2, MPC1, MPDZ, MPP2, MTCL2, MTCL3, MTERF1, MTMR10, MTMR2, MTMR7, MTURN, MTUS1, MTX2, MUSK, MVB12B, MXI1, MYCBP, MYH11, MYH14, MYO18A, MYO1D, MYO1E, MYO5A, MYO6, MYRF, NAALADL2, NAGLU, NALCN, NAPEPLD, NASP, NAV1, NAV2, NBPF1, NBPF12, NCAM1, NCAM2, NCKAP1, NCKAP5, NCOA1, NCOA6, NCOA7, NDE1, NDRG1, NDST1, NECAB1, NEDD4L, NEGR1, NEK1, NEK3, NEO1, NF1, NFASC, NFIA, NFIB, NFIX, NFKBIZ, NIM1K, NINJ2, NIPA1, NIPAL3, NKAIN2, NKD1, NKTR, NKX6-2, NLGN1, NLGN4Y, NLK, NME9, NMNAT3, NOCT, NOMO1, NOVA1, NPAS3, NPC1, NR6A1, NRBP2, NRG2, NRP2, NRXN3, NT5DC1, NTM, NTRK2, NUAK1, NUP214, NXPE3, OGFOD1, OLIG1, OMG, OSBP2, OSBPL1A, OSBPL9, OTUD7A, OTUD7B, P2RX7, PAAF1, PACC1, PACS2, PADI2, PALM2AKAP2, PALS1, PAPOLG, PAPSS1, PAQR8, PARP9, PAXBP1, PBX1, PCBP4, PCCB, PCDH10, PCDH17, PCDH9, PCGF5, PCSK6, PDE1A, PDE1C, PDE4B, PDE6B, PDE8A, PDK1, PDK4, PDZD2, PEAK1, PER3, PEX1, PEX5L, PGAP1, PGBD5, PHACTR1, PHACTR3, PHACTR4, PHAF1, PHC2, PHLDB1, PHLPP1, PHYHIPL, PI16, PIEZO2, PIGC, PIGH, PIGU, PIK3C2B, PIK3CB, PIM3, PIP4K2A, PIR, PKD2, PKP4, PLA2G4C, PLAAT3, PLCH2, PLCL1, PLD1, PLD5, PLEKHA1, PLEKHB1, PLEKHG3, PLEKHH1, PLEKHH2, PLIN3, PLLP, PLP1, PLPP1, PLPP2, PLPPR1, PLS3, PLXNB1, PMP22, PNPT1, POC1B, POGZ, POLR2F, POMGNT1, PPA1, PPFIA2, PPFIBP1, PPFIBP2, PPM1B, PPM1H, PPP1R12B, PPP1R14A, PPP1R16B, PPP1R21, PPP1R9A, PPP2R1B, PPP2R2A, PPP2R2B, PPP2R3A, PPP2R5A, PRELID2, PREX2, PRH1, PRIMA1, PRKAR2A, PRKCZ, PRKN, PROX1, PRR5L, PRRG1, PRSS48, PRTFDC1, PRUNE2, PSAT1, PSD3, PSEN1, PSMG4, PSRC1, PTBP2, PTDSS2, PTGDS, PTK2, PTN, PTPDC1, PTPN11, PTPN13, PTPRD, PTPRE, PTPRF, PTPRK, PTPRS, PWWP2A, PWWP3A, PXK, PYGB, PYGL, QDPR, QKI, QTMAN, RAB11FIP4, RAB30, RAB3IP, RAB40B, RABGEF1, RALGAPA1, RALGDS, RALGPS1, RANBP17, RAPGEF3, RAPGEF5, RAPGEF6, RASGRF1, RASGRF2, RASGRP3, RASSF2, RASSF8, RCAN2, RCBTB1, RCOR3, RDX, REPS2, RERE, RETREG1, RFFL, RFTN2, RGCC, RGL1, RGS17, RHBDL2, RHOBTB1, RHOU, RILPL1, RIN2, RMC1, RNF13, RNF130, RNF141, RNF144A, RNF157, RNF220, RNH1, ROBO1, ROGDI, ROR1, RPGR, RPS6KA5, RPS6KC1, RTKN, RTN1, RTN4, RUFY2, RUFY3, RYBP, S100B, SAMD12, SAMD4A, SAMD4B, SASH1, SCARB2, SCD, SCD5, SCGB2B2, SCRN1, SDCCAG8, SEC14L2, SEC14L5, SECISBP2L, SELENOP, SELENOW, SEMA3B, SEMA3C, SEMA4B, SEMA6A, SEPTIN10, SEPTIN4, SEPTIN7, SEPTIN8, SERAC1, SERPINI1, SESTD1, SGCE, SGIP1, SGK1, SGK2, SGK3, SGMS1, SGMS2, SH3BP4, SH3D19, SH3GL3, SH3GLB2, SH3PXD2A, SH3RF1, SH3TC2, SH3YL1, SHB, SHMT1, SHROOM1, SHROOM4, SIAH1, SIK2, SIK3, SIRT2, SLAIN1, SLC11A2, SLC12A2, SLC13A3, SLC22A15, SLC22A23, SLC23A2, SLC24A2, SLC25A13, SLC25A27, SLC25A29, SLC27A1, SLC31A2, SLC35D2, SLC35E3, SLC35E4, SLC38A9, SLC39A11, SLC44A1, SLC48A1, SLC4A5, SLC4A8, SLC5A11, SLC6A1, SLC6A6, SLC7A14, SLCO1A2, SLCO3A1, SLF2, SLIT2, SMIM14, SMURF1, SNCA, SNX1, SNX29, SNX30, SOBP, SORCS2, SORT1, SOX10, SOX2, SPAG9, SPART, SPATA13, SPATA22, SPATA6, SPATA7, SPECC1, SPINT2, SPIRE1, SPOCK1, SPOCK3, SPP1, SPSB1, SPTBN1, SPTLC2, SRCIN1, SREBF1, SRPK2, SSBP2, SSBP3, ST18, ST3GAL4, ST3GAL5, ST6GALNAC3, ST8SIA5, STAG3, STAMBP, STARD13, STARD7, STARD9, STAT2, STK3, STMN1, STMN4, STOX2, STRN, STX16, STX4, STXBP3, STXBP6, SUN2, SVEP1, SVIP, SWT1, SYCP2, SYNDIG1, SYNJ2, SYNM, SYT11, SYT14, SYT9, TANC1, TANC2, TBC1D12, TBC1D2, TCF12, TCF4, TCP11L2, TECPR2, TECR, TESK2, TF, TFEB, TIAM1, TIMP2, TJAP1, TJP1, TJP2, TLE4, TLL2, TLN2, TMC7, TMCC2, TMCC3, TMED10, TMEFF1, TMEFF2, TMEM117, TMEM135, TMEM140, TMEM144, TMEM165, TMEM184B, TMEM230, TMEM235, TMEM258, TMEM63A, TMEM64, TMEM87A, TMEM98, TMOD2, TMTC2, TMTC4, TNKS, TNNI3K, TNRC6C, TOB2, TOGARAM1, TOM1L2, TP53TG5, TPD52, TPPP, TPST1, TRIM13, TRIM2, TRIM59, TRIM62, TRIM9, TRMT13, TRPC1, TRPC4AP, TSGA10, TSHR, TSPAN15, TTBK2, TTC6, TTC7A, TTL, TTLL11, TTLL4, TTLL7, TTYH1, TTYH2, TUBA1A, TUBB4A, TULP4, TWSG1, TYRO3, UBAP1L, UBE2E2, UBE2E3, UBE2R2, UBE2Z, UBE4B, UBR3, UBXN2A, UGGT2, UGT8, UHRF2, ULK2, UNC5B, UNC5C, URM1, USP14, USP31, USP32, USP40, USP54, UTP20, VAPA, VPS13C, VPS35L, VRK2, VXN, WASF1, WASHC5, WDFY2, WDFY3, WDPCP, WDR20, WDR59, WHRN, WSB1, WSCD1, WWOX, YPEL2, YWHAQ, ZBED5, ZBTB16, ZBTB20, ZBTB47, ZC2HC1A, ZC2HC1C, ZCCHC24, ZDHHC11B, ZDHHC14, ZDHHC2, ZDHHC20, ZDHHC9, ZEB2, ZFHX2, ZFHX4, ZFYVE1, ZFYVE16, ZHX2, ZHX3, ZKSCAN1, ZMAT1, ZMIZ1, ZNF146, ZNF189, ZNF280D, ZNF365, ZNF37A, ZNF397, ZNF439, ZNF451, ZNF462, ZNF483, ZNF532, ZNF536, ZNF565, ZNF577, ZNF608, ZNF621, ZNF638, ZNF652, ZNF704, ZNF708, ZRANB3, ZSCAN30, ZSWIM6
Column: 401_2024_2694_MOESM13_ESM.xlsx-GSVA_gene_signatures-Biermann_J_et_al_3

Genes (1285): AACS, ABAT, ABCA10, ABCA3, ABCA5, ABCB9, ABCC8, ABHD2, ABI2, ABLIM1, ABLIM2, ABLIM3, ACACA, ACAP3, ACOT7, ACSL6, ACTR3B, ADAM22, ADAM23, ADAMTS19, ADARB1, ADARB2, ADCY1, ADCY2, ADCY9, ADD2, ADGRA3, ADGRB1, ADGRB2, ADGRB3, ADGRL1, ADGRL2, ADGRL3, AEBP2, AFAP1, AFDN, AFF3, AGAP1, AGBL3, AGBL4, AHDC1, AHI1, AHR, AIG1, AJAP1, AK5, AKAP12, AKAP6, AKT3, ALK, AMPH, AMZ1, ANK2, ANK3, ANKFN1, ANKRD26, ANKRD30BL, ANKRD33B, ANKRD36, ANKRD36B, ANKRD6, ANKS1B, ANO10, ANO4, ANO5, ANTXR1, AP3B2, APBA1, APBA2, APC, APC2, APP, ARFGEF3, ARHGAP20, ARHGAP31, ARHGAP32, ARHGAP39, ARHGAP44, ARHGAP5, ARHGEF11, ARHGEF26, ARHGEF28, ARHGEF4, ARHGEF9, ARK2C, ARMC2, ARMC9, ARMCX5-GPRASP2, ARNT2, ARPP21, ASB3, ASIC2, ASTN1, ASTN2, ASXL3, ATCAY, ATL1, ATP10B, ATP13A2, ATP1A3, ATP1B1, ATP2B1, ATP2B2, ATP6V0A1, ATP8A2, ATP9A, ATRNL1, AUTS2, B3GAT1, B4GALNT4, B4GALT6, B9D1, BAALC, BAIAP2, BASP1, BCAS1, BCL11A, BCL2L14, BCL9, BCR, BDH1, BEND6, BICD1, BMERB1, BMPER, BRINP1, BRINP2, BRINP3, BRSK1, BRSK2, BSCL2, BSN, BTBD8, BTRC, C14orf132, C1orf21, C2orf72, C3orf70, CA10, CA11, CABP1, CACHD1, CACNA1A, CACNA1B, CACNA1C, CACNA1D, CACNA1E, CACNA2D1, CACNA2D3, CACNB2, CACNB4, CACNG2, CACNG3, CACNG4, CACNG7, CACNG8, CADM1, CADM2, CADM3, CADPS, CADPS2, CALM1, CALN1, CALY, CAMK2A, CAMK2B, CAMK2G, CAMK2N1, CAMKK1, CAMSAP2, CAMTA1, CAP2, CASKIN1, CASTOR2, CATSPER2, CC2D1A, CC2D2A, CCDC136, CCDC144A, CCDC171, CCDC3, CCDC30, CCDC57, CCDC85A, CCDC92, CCPG1, CCSER1, CDC14B, CDC25B, CDC42BPA, CDH10, CDH12, CDH13, CDH18, CDH19, CDH2, CDH20, CDH22, CDH4, CDH8, CDH9, CDK14, CDKL1, CDKL5, CDON, CECR2, CELF4, CELF5, CEP112, CEP126, CEP70, CES4A, CFAP221, CFAP36, CFAP46, CFAP54, CHD5, CHL1, CHN1, CHRM3, CHSY3, CIT, CKB, CLASP2, CLDN12, CLIP2, CLSTN1, CLSTN2, CLSTN3, CLU, CLVS1, CLVS2, CMTM4, CMYA5, CNIH3, CNKSR2, CNNM2, CNOT2, CNR1, CNTN1, CNTN3, CNTN4, CNTN5, CNTNAP1, CNTNAP2, CNTNAP3B, CNTNAP5, COBL, COL16A1, COLQ, CORO2B, CPE, CPEB1, CPEB4, CPLANE1, CPLX2, CPNE5, CPT1C, CRACD, CRACDL, CRB1, CREG2, CRLF3, CRMP1, CRPPA, CRTC1, CSGALNACT1, CSMD1, CSMD2, CSMD3, CSRNP2, CSRNP3, CSTPP1, CTDSPL, CTIF, CTNNA2, CTNNAL1, CTTN, CTTNBP2, CUX2, CXADR, CYP46A1, CYP51A1, DAAM1, DAB1, DCAKD, DCC, DCLK1, DCLK2, DENND5B, DGKB, DGKG, DGKI, DIP2C, DIXDC1, DKK3, DLG2, DLG5, DLGAP1, DLGAP2, DLGAP3, DLGAP4, DMD, DNAAF11, DNAAF4, DNAH14, DNAH6, DNAH7, DNAH9, DNAJC6, DNER, DNM1, DNM3, DNMT3A, DOCK3, DOCK7, DOK5, DOK6, DPF3, DPP10, DPP6, DPY19L1, DPY19L2, DPY19L3, DPYSL2, DPYSL3, DRC4, DRC8, DSCAM, DSCAML1, DST, DTNA, DTNB, DYNC1I1, DYNC2H1, DYNC2I1, DZIP1, DZIP3, ECE2, EEF2K, EFCAB6, EFNA5, EFR3B, EGR1, EHBP1, ELAPOR1, ELAVL3, ELAVL4, ELMOD1, EML1, EML5, EML6, ENAH, ENC1, ENO2, ENOX1, ENSA, ENTREP2, EPB41L1, EPB41L2, EPB41L3, EPB41L4B, EPB41L5, EPHA4, EPHA5, EPHA6, EPHB1, EPN2, ERBB4, ERC1, ERC2, ERICH3, ESRRG, EXD3, EXOC6B, EYS, FADS1, FADS2, FADS3, FAIM2, FAM110B, FAM135A, FAM135B, FAM13C, FAM153A, FAM169A, FAM171A1, FAM171B, FAM184A, FAM184B, FAM78B, FAM81A, FAT3, FAXC, FBXL13, FBXL18, FBXL2, FBXO16, FBXO21, FER, FGF12, FGF14, FGFR1, FHOD3, FIGN, FLRT2, FMN2, FOCAD, FRAS1, FRMD4A, FRMD5, FRMPD4, FRRS1L, FRY, FSIP2, FSTL4, FSTL5, FUT9, FXYD6, FZD3, GABBR1, GABBR2, GABRA1, GABRA2, GABRA4, GABRB1, GABRB2, GABRB3, GABRG2, GABRG3, GAD1, GALNT13, GALNT17, GALNT18, GALNT9, GALNTL6, GAP43, GARNL3, GAS7, GDAP1, GDAP1L1, GDPD1, GFAP, GFPT2, GFRA2, GGT7, GLDC, GLIS3, GLRB, GLT1D1, GNA12, GNAI1, GNAL, GNAO1, GNB5, GOLGA8A, GOLGA8B, GOLM1, GOLM2, GPC1, GPC6, GPHN, GPLD1, GPM6A, GPM6B, GPR137C, GPR158, GPR173, GPRASP1, GRB10, GREB1L, GRIA1, GRIA2, GRIA3, GRIA4, GRID1, GRID2, GRIK1, GRIK2, GRIK3, GRIK4, GRIK5, GRIN1, GRIN2A, GRIN2B, GRIP1, GRK4, GRM1, GRM5, GRM7, GSG1L, GSTA4, GTF2I, GTF2IRD1, GUCY1A2, GULP1, HABP4, HCN1, HDAC9, HDX, HECW1, HECW2, HFM1, HIP1R, HIVEP3, HOMER1, HOOK2, HPRT1, HRH1, HS6ST1, HS6ST3, HSPA12A, HSPA4L, HTRA1, HYDIN, ICA1, ICA1L, IDS, IGF1R, IGSF11, IGSF21, IGSF9B, IL1RAP, IL1RAPL1, IL3RA, ILDR2, INTU, IQCJ-SCHIP1, IQCK, IQSEC2, IQSEC3, IRAK1BP1, IRS2, ITGA9, ITGB8, JAKMIP2, JAKMIP3, JAZF1, JPH3, JPH4, JUN, KALRN, KAZN, KCNB1, KCNB2, KCNC1, KCNC2, KCND2, KCND3, KCNH1, KCNH7, KCNIP1, KCNIP4, KCNJ3, KCNJ6, KCNK1, KCNK10, KCNMA1, KCNMB2, KCNN2, KCNN3, KCNQ2, KCNQ3, KCNQ5, KCNT1, KCNT2, KCTD1, KCTD16, KCTD3, KCTD8, KHDC1, KHDRBS2, KHDRBS3, KIAA0408, KIAA0930, KIAA1217, KIAA1549, KIAA1549L, KIAA1958, KIF13A, KIF1A, KIF1B, KIF21A, KIF26B, KIF3A, KIF3C, KIF5A, KIF5C, KIFAP3, KIFC2, KIRREL3, KLHL23, KLHL29, KLHL3, KLHL4, KLHL7, KNDC1, KSR2, L2HGDH, L3MBTL4, LARGE1, LARP1B, LDB2, LDLRAD3, LGI4, LGR4, LHFPL3, LHFPL4, LHPP, LIFR, LIMA1, LIMCH1, LINC02798, LINGO1, LINGO2, LMO3, LMO4, LMO7, LMTK2, LMTK3, LNX1, LONRF2, LRFN2, LRFN5, LRP11, LRP12, LRP1B, LRP6, LRRC49, LRRC4B, LRRC4C, LRRC7, LRRC8B, LRRN1, LRRN2, LRRTM3, LRRTM4, LSAMP, LUZP2, LZTS3, MACROD1, MACROD2, MACROH2A2, MAGI1, MAGI2, MAGI3, MAK, MAMLD1, MAN1C1, MAOB, MAP1A, MAP1B, MAP2, MAP3K13, MAP6, MAP7, MAP7D2, MAP9, MAPK10, MAPK4, MAPKBP1, MAPRE3, MAPT, MARK1, MAST1, MAST4, MATN2, MBOAT2, MCF2L, MCF2L2, MCTP1, MDGA2, MDH1, ME3, MED12L, MEF2C, MEGF11, MEGF8, MEIS2, MEIS3, MGAT3, MGAT4C, MGAT5B, MGLL, MGST1, MICAL2, MICAL3, MICALL2, MICU3, MIPOL1, MKLN1, MMP16, MMP17, MNAT1, MOK, MPDZ, MPPED1, MPPED2, MRAS, MROH1, MRPL33, MRTFB, MSH2, MSRA, MTA3, MTCL1, MTCL2, MTCL3, MTHFD2L, MTMR7, MTSS2, MTURN, MTUS2, MXI1, MXRA7, MYEF2, MYH10, MYO16, MYO6, MYO9A, MYRFL, MYRIP, MYT1L, NAALAD2, NAALADL2, NALCN, NALF1, NAV1, NAV2, NAV3, NBEA, NCAM1, NCAM2, NCKAP1, NCS1, NDFIP2, NDRG3, NDRG4, NDST3, NEBL, NECAB1, NECTIN3, NEDD4L, NEGR1, NEK10, NEK11, NELFA, NELL1, NETO1, NETO2, NEURL1, NEXMIF, NFASC, NFIB, NFIX, NGEF, NIM1K, NIPAL2, NKAIN2, NKAIN3, NLGN1, NLGN4X, NLGN4Y, NMD3, NME5, NME7, NMNAT2, NMNAT3, NOL4, NOS1, NOS1AP, NOVA1, NOVA2, NPAS2, NPAS3, NPDC1, NPHP4, NPIPA1, NPTN, NPTXR, NR3C2, NR6A1, NRCAM, NREP, NRG1, NRG2, NRG3, NRXN1, NRXN2, NRXN3, NSG2, NT5DC3, NTM, NTN1, NTNG1, NTRK2, NTRK3, NUMBL, NXPH1, OLFM1, OLFM2, OPCML, OPHN1, OSBP2, OSBPL6, OTUD7A, OXR1, P2RX7, P4HTM, PABPN1, PACRG, PACSIN1, PAK1, PAK3, PAK5, PALM, PAPPA, PBX1, PCDH15, PCDH17, PCDH7, PCDH9, PCLO, PCSK1N, PCSK2, PDE10A, PDE1A, PDE2A, PDE4D, PDE4DIP, PDE8B, PDZD2, PDZRN3, PDZRN4, PEBP1, PEG3, PEX5L, PGAP1, PGBD5, PGM2L1, PHACTR1, PHACTR3, PHF21B, PHLPP2, PHYHIPL, PI4KA, PID1, PIK3R3, PIP5K1B, PITPNM2, PITPNM3, PKD1, PKIA, PKIG, PKNOX2, PKP4, PLCB1, PLCE1, PLD3, PLD5, PLEKHA1, PLEKHA5, PLEKHA6, PLPPR4, PLPPR5, PLXNA2, PLXNA4, PNMA2, PNPLA7, PPARGC1A, PPFIA2, PPFIA4, PPIP5K1, PPM1E, PPM1L, PPP1R13B, PPP1R9A, PPP2CB, PPP2R2B, PPP2R2C, PPP2R3A, PPP3CA, PPP4R4, PRDM5, PRELID2, PREPL, PREX2, PRICKLE1, PRICKLE2, PRKAA2, PRKACB, PRKAR1B, PRKAR2B, PRKCA, PRKCE, PRKCI, PRKCZ, PRKD1, PRKN, PRNP, PRPF40B, PRRT2, PRSS23, PRSS51, PRXL2A, PSD, PTK2, PTN, PTPN21, PTPN5, PTPRB, PTPRD, PTPRE, PTPRF, PTPRG, PTPRN, PTPRN2, PTPRO, PTPRR, PTPRS, PTPRT, PTPRZ1, PXYLP1, PYGB, QTRT1, R3HDM1, RAB11FIP3, RAB11FIP4, RAB3C, RAB3IP, RAB40C, RAB6B, RAD9A, RAI1, RALGPS1, RALGPS2, RALYL, RANBP17, RAP1GAP, RAP1GAP2, RAPGEF2, RAPGEF4, RAPGEF5, RAPGEFL1, RBFOX1, RBFOX2, RBFOX3, RBKS, RCAN1, RCAN2, REDIC1, REEP1, REEP2, REPS2, REV3L, RFLNA, RFX3, RFX4, RGS12, RGS17, RGS6, RGS7, RGS7BP, RHBDL3, RIC3, RIMBP2, RIMKLB, RIMS1, RIMS2, RIT2, RNF144A, RNF150, RNF157, RNF175, RNF180, RNF24, RNLS, ROBO1, ROBO2, RPH3A, RPS6KA2, RTN1, RTN3, RTN4RL1, RUFY3, RUNDC3B, RUNX1T1, RYR2, RYR3, SACS, SAMD12, SAMD4A, SATB2, SCAI, SCAMP5, SCD5, SCG5, SCN1A, SCN2A, SCN3B, SCN8A, SCN9A, SCRN1, SDK1, SEC14L2, SEMA3E, SEMA4B, SEMA5A, SEMA5B, SEMA6D, SEPTIN3, SERGEF, SERPINI1, SEZ6L, SEZ6L2, SGCD, SGCZ, SGIP1, SGSM1, SH3BGRL2, SH3D19, SH3GL2, SH3GL3, SH3PXD2A, SH3RF3, SHANK1, SHANK2, SHANK3, SHC2, SHC3, SHISA6, SHISA9, SIPA1L1, SLC13A3, SLC1A1, SLC1A2, SLC22A17, SLC24A2, SLC24A3, SLC25A12, SLC25A27, SLC2A11, SLC2A13, SLC35D4, SLC35F1, SLC35F3, SLC41A2, SLC44A5, SLC4A10, SLC4A8, SLC60A2, SLC6A1, SLC6A17, SLC8A1, SLC8A2, SLC8A3, SLC9B2, SLIT1, SLIT2, SLIT3, SMAD1, SMARCA1, SMOC1, SMYD3, SNAP25, SNAP91, SNCA, SNRPN, SNTG1, SNX32, SOBP, SORBS1, SORBS2, SORCS3, SOX5, SOX6, SPAG16, SPARCL1, SPATA6, SPATA6L, SPDYE3, SPECC1, SPIRE1, SPOCK1, SPOCK3, SPTAN1, SPTBN2, SPTBN4, SRCIN1, SRGAP3, SRRM3, SRRM4, SSBP2, SSX2IP, ST6GALNAC5, ST7, ST8SIA5, STAG3, STK32A, STK33, STMN4, STOX2, STRBP, STS, STXBP1, STXBP5, STXBP5L, STXBP6, SUGCT, SULF2, SULT1A1, SULT4A1, SUN1, SUSD4, SV2A, SV2B, SYBU, SYN2, SYN3, SYNDIG1, SYNE1, SYNGAP1, SYNGR1, SYNPR, SYP, SYT1, SYT11, SYT14, SYT16, SYT17, SYT7, TACC2, TAFA1, TAFA2, TAFA5, TANC1, TANC2, TARBP1, TBC1D32, TCAF1, TCF4, TENM1, TENM2, TENM3, TENM4, THRA, THRB, THSD7A, THY1, TIAM1, TIAM2, TIMP3, TJP1, TLN2, TMEFF2, TMEM108, TMEM130, TMEM132B, TMEM132C, TMEM132D, TMEM14B, TMEM163, TMEM178A, TMEM178B, TMEM232, TMEM38A, TMEM59L, TMEM63C, TMOD1, TMOD2, TMTC1, TNC, TNIK, TNNI3K, TNR, TNRC6A, TNRC6C, TOP6BL, TP53BP1, TPCN2, TPST1, TRHDE, TRIM2, TRIM9, TRIO, TRMT11, TRMT9B, TRPC1, TRPM3, TSC22D1, TSGA10, TSHZ3, TSNARE1, TSPAN7, TSPYL2, TTBK1, TTBK2, TTC21B, TTC28, TTC3, TTC7B, TTC8, TTLL11, TTLL7, TUB, TUBA1A, TUSC3, TVP23A, TYRO3, UBE2O, UBE3A, UBR3, UCHL1, UGGT2, UNC13A, UNC13C, UNC5A, UNC5D, UNC79, UNC80, UPF3A, UPP2, USP11, USP49, UST, VCAN, VGLL4, VSNL1, VSTM2B, WASF1, WASF3, WDFY3, WDPCP, WDR17, WDR19, WIPF2, WLS, WNK2, WWC1, XKR4, XKR6, XYLT1, YWHAG, YWHAH, ZBTB7C, ZC2HC1A, ZCCHC14, ZCWPW2, ZDBF2, ZDHHC14, ZDHHC21, ZER1, ZFHX2, ZFHX4, ZFPM2, ZFR2, ZFYVE28, ZFYVE9, ZHX3, ZMAT4, ZNF197, ZNF248, ZNF25, ZNF273, ZNF318, ZNF345, ZNF365, ZNF385B, ZNF385D, ZNF462, ZNF483, ZNF532, ZNF536, ZNF540, ZNF577, ZNF608, ZNF667, ZNF704, ZNF713, ZNF804A, ZNF821, ZNF827, ZNF91, ZNRF3, ZSWIM5
Column: 401_2024_2694_MOESM13_ESM.xlsx-GSVA_gene_signatures-Biermann_J_et_al_4

Paper: PMC10884227 (part 3 of 6)
